Source: Rummagene, which extracts columns of genes from supplementary tables. Genes are given as human symbols even where the study used another organism, and not in the table's order.

Genes (36): NRG3 NKX2-3 CTSL ARSB IRGM CDKN2A RGS19 EIF2AK2 VMP1 SERPINA1 SPHK1 IL24 FADD DRAM1 HSPB8 ITGB1 NLRC4 EGFR IFNG TP63 HIF1A BIRC5 BAK1 BID ITGA3 MAP1LC3C FOS NRG1 NRG2 ITGB4 APOL1 ITGA6 CTSB TNFSF10 SPNS1 PRKN
Column: BMRI2022-2067540.nxml--Gene
Caption: all DEARGs between ORCA and normal tissues (Figures 1(a)–1(c)). We listed all DEARGs in **Table 1**  All DEARGs, screened between normal mouth tissues and oral cancer tissues with criteria of FDR < 0.05 and ∣log2FoldChange | >1IFNGPRKNSERPINA1TP63ITGB4NLRC4FOSNRG3DRAM1SPNS1TNFSF10CTSBITGA6EGFRHSPB8APOL1NKX2-3BAK1IRGMBIDSPHK1ITGB1RGS19NRG2NRG1VMP1BIRC5ARSBCTSLCDKN2AIL24MAP1LC3CHIF1AITGA3FADDEIF2AK2

Paper: PMC8758260
